Gene lists read by software from the paper's tables and supplementary files (Rummagene). Names were converted to human gene symbols, whatever the organism studied; row order is not kept.

Genes (7): GCK, HNF1B, HNF1A, KCNJ11, ABCC8, INS, HNF4A
Column: dci200065.nxml--Gene
Caption: The most common causes of monogenic diabetes (MODY and NDM) are listed in **Table 1**  Clinical implications of some common and important causes of monogenic diabetesGCKAR: GCK-NDM (very rare)HNF1AHNF4AHNF1BABCC8ABCC8-MODY (rare)KCNJ11KCNJ11-MODY (rare)6q24 (imprinted locus)INSAD: INS-MODY (rare)

Paper: PMC8162450
